Paper: PMC12606650
Source: Rummagene, which extracts columns of genes from supplementary tables. Genes are given as human symbols even where the study used another organism, and not in the table's order.

Column: bm5c00450_si_001.pdf-0-Name
Genes (16): ABCC1, ABCG2, ACTB, BAX, CDH1, COL1A1, CYP1A1, HAS2, IL1B, IL6R, TGFB1, TOP2A, VEGFA, VIM, WWTR1, YAP1
